Source: Rummagene, which extracts columns of genes from supplementary tables. Genes are given as human symbols even where the study used another organism, and not in the table's order.

Genes (382): A2M, ACTA2, ADAMTS1, ADAMTS4, ADAMTS9, ADIRF, AGT, AHSG, AIF1, AKAP12, ALB, ALOX5AP, AMBP, ANAPC11, ANGPTL8, ANXA2, APCS, APOA2, APOC1, APOC3, APOE, APOH, APOLD1, APP, AQP1, ARHGAP29, ASGR1, ASPN, ATF3, ATP5MC1, ATP5ME, ATP5PF, BCAM, BEX3, BGN, BIRC3, BNIP3, BSG, BST2, C1QA, C1QB, C1QC, C1R, C3, CALCRL, CALD1, CAV1, CAV2, CAVIN1, CAVIN2, CAVIN3, CCDC85B, CCL20, CCL3, CCL4, CCL5, CCN1, CCND1, CD151, CD2, CD34, CD36, CD37, CD3D, CD3E, CD3G, CD44, CD48, CD52, CD53, CD59, CD63, CD69, CD7, CD74, CD79A, CD83, CD9, CFH, CHCHD10, CKB, CLDN5, CLEC14A, CLEC2D, CLU, CNN3, COL18A1, COL1A1, COL1A2, COL3A1, COL4A1, COL4A2, COL6A1, COL6A2, COLEC11, CORO1A, COTL1, COX4I2, COX5B, COX6A1, COX6B1, COX6C, COX7A1, COX7A2, COXFA4L2, CPE, CREM, CRIP2, CRISPLD2, CRP, CRYAB, CSRP2, CST7, CSTB, CTNNB1, CTSD, CTSS, CXCR4, CYB5A, CYB5R3, CYBA, CYC1, CYSTM1, CYTIP, DCN, DDIT3, DDT, DEFB1, DEPP1, DNASE1L3, DOK2, DSTN, DUSP2, ECSCR, EDNRB, EFNA1, EGFL7, EGR1, EID1, ELOB, EMCN, EMP1, EMP2, ENG, EPAS1, EPHX1, ESAM, EVI2B, EVL, EZR, FABP4, FCER1G, FGA, FGB, FGG, FGL1, FILIP1, FILIP1L, FKBP1A, FLT1, FN1, FOS, FOSB, FRZB, FXYD1, FXYD6, FYB1, GAPDH, GC, GDF15, GJA4, GNG11, GNLY, GPC3, GPR183, GPR65, GPSM3, GPX3, GSN, GZMA, HBA2, HCFC1R1, HCST, HES1, HIGD1B, HILPDA, HLA-DMA, HLA-DPA1, HLA-DPB1, HLA-DQA1, HLA-DQB1, HLA-DRA, HLA-DRB1, HLA-DRB5, HP, HSPB1, HSPG2, HYAL2, ID1, ID3, IER2, IFI27, IFITM2, IFITM3, IFNG, IGFBP3, IGFBP4, IGFBP5, IGFBP7, IL1B, IL2RG, IL32, IL7R, INSR, ISYNA1, ITGB1, ITGB2, JAG1, JCHAIN, JUN, JUNB, KLRB1, KRT18, KRT8, LAPTM4A, LAPTM5, LCK, LCP1, LDB2, LEPROT, LGALS3BP, LHFPL6, LMNA, LSP1, LST1, LTB, LYZ, MAP1B, MARCKSL1, MDK, MFGE8, MGLL, MGP, MGST1, MGST2, MGST3, MIF, MRPL27, MS4A6A, MTUS1, MYH11, MYL6, MYL9, MYLK, MZB1, NCOR2, NDRG1, NDRG2, NDUFB9, NFIB, NHERF2, NKG7, NNMT, NOTCH3, NOTCH4, NR2F2, NTS, NUPR1, OAZ2, ORM1, ORM2, P4HB, PDE4B, PDGFRB, PDLIM1, PEBP1, PECAM1, PFDN2, PGF, PKIG, PLAAT4, PLAC9, PLAUR, PLK2, PLPP1, PLPP3, PLS3, PLVAP, PODXL, POLR2L, PPIC, PPP1R14A, PRAP1, PTGR1, PTMS, PTP4A3, PTPRB, PTPRC, RAB13, RAC2, RAMP2, RAMP3, RARRES2, RBP4, RBP7, RDX, REL, RGS1, RGS10, RGS2, RGS5, RHOB, RHOC, RNASET2, ROMO1, S100A16, S100A4, SAMSN1, SAT2, SDC2, SELENOM, SELENOP, SELENOW, SERINC2, SERPINA1, SERPINE1, SERPINF1, SERPING1, SERPINH1, SERTAD1, SH3BGRL3, SLIRP, SOCS3, SOD3, SOX4, SPARC, SPARCL1, SPINK1, SPRY1, SPTBN1, SRGN, SRP14, SSR4, STC1, STK17B, STOM, TACC1, TAGLN, TCEAL4, TCEAL9, TCF4, TCIM, TF, TFPI, TGFBR2, THY1, TIMM13, TIMP1, TIMP3, TINAGL1, TM4SF1, TM4SF4, TMEM141, TMEM204, TNFAIP3, TNFRSF12A, TPI1, TPM1, TPM2, TPPP3, TSC22D1, TTR, TYROBP, UQCR11, UQCRQ, VCX2, VIM, VTN, VWF, ZBTB16, ZFP36, ZNF331
Column: mmc2.xlsx-DIFF_immune-Unnamed_0
Caption: Multimedia component 2

Genes (248): A2M, ACTB, ACTG1, ADIRF, AHSG, ALB, AMBP, ANGPTL8, ANXA1, APCS, APOA1, APOA2, APOC1, APOC2, APOC3, APOE, APOH, ARHGDIB, ASGR1, ATF5, B2M, BAG3, BNIP3, BRI3, BTF3, BTG1, C1QA, C1QB, C1QC, C3, CALM1, CCDC85B, CCL20, CCL3, CCL5, CD2, CD3D, CD3E, CD48, CD52, CD69, CD79A, CHCHD10, CLDN5, CLEC14A, CLEC2D, CLU, CORO1A, CREM, CRIP1, CRIP2, CRP, CRYAB, CSTB, CTSD, CXCR4, DDT, DDX5, DEFB1, DERL3, DNAJA1, DNAJA4, DNAJB1, DNAJB4, DNASE1L3, EEF1A1, EGR1, EMP1, ENG, EPAS1, EVL, FGA, FGB, FGG, FGL1, FKBP1A, FLT1, FOS, FOSB, FTL, FUS, FXYD5, GC, GDF15, GIMAP7, GMFG, GNG11, GPC3, GSN, GZMA, HBA1, HBA2, HBB, HCST, HILPDA, HLA-A, HLA-B, HLA-C, HLA-E, HMGB1, HMGB2, HNRNPA1, HNRNPA2B1, HSP90AB1, HSPA1A, HSPA1B, HSPA6, HSPA8, HSPB1, HSPG2, HSPH1, ID1, ID2, ID3, IFITM2, IGFBP5, IGFBP7, IGLL1, IL2RG, IL32, IL7R, ITM2A, ITM2B, JCHAIN, JUNB, KLRB1, KRT18, KRT8, LCK, LDHB, LMNA, LTB, MDK, MGP, MGST1, MYL12A, MYL12B, MYL9, MZB1, NAP1L1, NBEAL1, NCOR2, NHERF2, NKG7, NOP53, NTS, NUPR1, ORM1, ORM2, P4HB, PABPC1, PLAAT4, PLPP1, PLPP3, PLVAP, PPP1R15A, PRAP1, PRDX4, PTMA, PTPRC, RAC2, RAMP2, RAMP3, RARRES2, RBP4, RBP7, REL, RGCC, RPL10A, RPL11, RPL13, RPL13A, RPL14, RPL18A, RPL21, RPL22, RPL23, RPL23A, RPL24, RPL26, RPL27, RPL27A, RPL28, RPL30, RPL31, RPL32, RPL34, RPL35A, RPL36A, RPL37, RPL39, RPL5, RPL7, RPL9, RPLP2, RPS10, RPS11, RPS13, RPS15A, RPS2, RPS20, RPS23, RPS24, RPS25, RPS27, RPS27A, RPS29, RPS3, RPS3A, RPS4Y1, RPS6, RPS8, RPS9, RPSA, S100A10, S100A4, S100A6, SELENOP, SERINC2, SERPINA1, SERPINH1, SH3BGRL3, SLC2A3, SOCS3, SPARC, SPARCL1, SPINK1, SPP1, SPRY1, SRGN, SRSF7, SSR4, TCF4, TF, TM4SF1, TMEM176A, TMEM176B, TMSB10, TMSB4X, TOMM7, TPT1, TSC22D1, TTR, VCX2, VIM, VTN, XBP1, ZFP36
Column: mmc2.xlsx-DIFF_Cholesterol-Unnamed_0
Caption: Multimedia component 2

Genes (10): CYB5R3, FKBP1A, HILPDA, IL7R, MARCKSL1, PGF, RAMP3, RHOC, S100A16, TPI1
Column: mmc1.xlsx-immune-Unnamed_0
Caption: Multimedia component 1

Genes (16): CALM1, CD69, DNAJB4, FKBP1A, HILPDA, HNRNPA2B1, HSPA8, IL7R, LDHB, NUPR1, RAMP3, S100A10, SPARCL1, SPINK1, SPP1, TPT1
Column: mmc1.xlsx-cholesterol_metabolism-Unnamed_0
Caption: Multimedia component 1

Genes (19): ADAMTS9, APOLD1, CALM1, CD69, CYB5R3, DNAJB4, FKBP1A, GJA4, HSPA8, IGFBP3, IL1B, PGF, RPL18A, S100A16, SPARCL1, SPINK1, SPP1, TINAGL1, TM4SF1
Column: mmc1.xlsx-immune_and_cholesterol-Unnamed_0
Caption: Multimedia component 1

Paper: PMC10730758
